Paper: PMC8770127
Gene lists read by software from the paper's tables and supplementary files (Rummagene). Names were converted to human gene symbols, whatever the organism studied; row order is not kept.

Column: 41586_2021_4246_MOESM14_ESM.xlsx-Extended_Figure_5d-FOXA1_interactome
Genes (156): PDS5B, CLTC, SMC3, PRP4K, NUP98, NUP153, YLPM1, NUP107, MTCH2, FECH, XAB2, DIDO1, POTEE, MYH14, FLOT1, GRHL2, ARID2, ADNP, PRPF40A, ZC3H11A, TRMT1L, HSP90B1, HADHB, RBM25, STRBP, PKP3, HDAC2, AP2A1, NUP160, RRBP1, MYO6, SEC16A, RBMXL1, H2BC26, RAE1, NUP210, NCBP1, DDX3Y, MPRIP, NCOA5, FXR1, ZNF638, SON, TMPO, RRP12, RANBP2, NUP133, SNRNP70, RUVBL1, PCK2, GTF3C1, SMARCA2, FASN, SPTAN1, SMARCC2, SNRNP40, NUP88, KHSRP, NFIC, SRRM2, NUP93, TP53BP1, CTNNA1, PKP4, FYTTD1, SLC25A12, PLCB4, SF3A3, TJP1, CCAR1, CRNKL1, SPTBN2, ACSL3, ADAR, RUVBL2, FN1, LIMCH1, HDAC1, POLR2A, TUBA4A, ZFHX3, RBM15, XRN2, HADHA, SCRIB, THOC1, MYO1C, SMC1A, MTA2, RBM10, SUGP2, NFIA, PRPF6, TUBB3, WDR33, ZBTB20, PUF60, CHERP, HNRNPH2, U2SURP, PBRM1, SMCHD1, USP7, NUP214, HLTF, MCM3AP, NUP205, CASZ1, GTF2I, KPNB1, MAOA, ZNF148, HSPA1B, FOXA3, RGPD4, ZFR, VIRMA, POLR2B, MYO1D, TUBA1C, FOXA1, SF3A1, CPSF7, SYNE2, AHCTF1, NUP188, GTF3C2, ACADVL, CHD3, PLEC, TMOD3, CTNNB1, LIMA1, NUP155, FLII, RANGAP1, DDX54, RBM14, SMARCA4, ACTC1, ZC3H14, THOC2, CTNND1, SMU1, TRRAP, DDX39B, INTS6, NFIX, SLC25A13, SLC25A4, LIG3, SNW1, SMARCC1, SLTM, H1-5, TEX10

Column: 41586_2021_4246_MOESM14_ESM.xlsx-Extended_Figure_5d-AR_interactome
Genes (48): HMGB1, DDX39B, ARID1A, RPL26, LONP2, CD2AP, RNF40, EIF4H, PFN1, SMARCC1, SMARCE1, RBM4, CSE1L, SRRM2, RPSA, HCFC1, BCL9, SMARCD2, RBM10, SEC31A, GYS1, NFIX, SMARCA4, SCP2, ITPRID2, FKBP4, AR, ALDH18A1, TLE3, RPS27A, HSD17B4, ACLY, APEX1, WDHD1, HOXB13, H2AZ2, NEDD8, RBM15, GTF2I, CHCHD3, SMARCC2, PRDX4, IMPDH2, H3C15, SRSF10, PRPF6, CSTF1, H2AC6

Column: 41586_2021_4246_MOESM14_ESM.xlsx-Extended_Figure_5d-ERG_interactome
Genes (105): DPF2, SAMD1, CAMK2D, OSBPL10, ECHS1, OSBPL11, PAFAH1B2, NARS1, FBXO11, ANKRD40, DBT, ARHGEF7, CIT, POLR2E, SMARCC2, KEAP1, PRKAR2A, DAG1, GEMIN7, PRKAR1A, HSD17B4, TMEM160, MCRIP2, NAXE, RIF1, ARID1A, EEF1D, SMARCD2, AIFM1, SEC24A, ERG, ERP29, HGS, BAIAP2, GFPT1, HEXIM1, GEMIN6, BCL7B, PPP4R1, PHKA2, DTX3L, VPS33B, CIZ1, SLC4A7, IRF2BP2, ZFC3H1, RPA2, TSC22D4, LACTB, DCTN3, SYNGR2, TMCC3, SMARCC1, LDAF1, SHMT1, AKAP9, DCAF1, PYCR1, EIF4G1, GIT1, STRN4, ANXA7, PDE4DIP, GOLGA4, OGFR, GOLGA2, ACTL6A, DNAAF10, DCTN2, CDS2, SUCLG2, COIL, RPA1, NIPSNAP2, GOLIM4, SMARCB1, YEATS2, PCNT, RPA3, SQSTM1, SMARCA4, PRKCI, KBTBD7, PIH1D1, SMARCE1, CARS1, USP40, PANK4, BCKDHB, DCTN4, NUDT16L1, WDR11, MAPRE1, TRIM33, STOML2, SARM1, DCTN5, PARP9, GEMIN8, PYCR2, SRI, DLST, OSBPL9, PDE8A, CDK9

Column: 41586_2021_4246_MOESM13_ESM.xlsx-Extended_Figure_3e-Unnamed_0; 41586_2021_4246_MOESM13_ESM.xlsx-Extended_Figure_3e-LNCaP
Genes (894): UHRF2, SP4, MITF, ZNF263, ZNF391, BCOR, ZNF318, ELL2, SPDEF, SMC1A, ZNF281, SMAD4, GATA2, CDX2, ZNF260, RBBP5, FLI1, ZNF671, RNF2, ILK, KLF1, TCF4, SOX10, MYOD1, ZNF468, ZBTB40, ZBTB48, H3-3B, ZNF800, ZNF783, INTS3, TCF7L2, LIN9, STAG1, KAT7, LMO2, ZNF317, ZBTB1, FOXD2, MRTFB, KLF3, SATB1, SNAI2, DRAP1, BCAT1, ZNF207, ZBTB14, REL, NRF1, USP49, DPF2, TFAP2A, ZFAT, ZNF501, CDK6, MECOM, ELF2, CCND2, CHD7, PRDM1, IRF3, BMI1, EWSR1, POLR3A, TEAD2, PBX1, BANF1, ZNF697, ZNF143, TAF7, CTCF, GATA3, NPAT, FEV, POLR3D, CHRM2, POLR2B, YBX3, CRY1, ZNF707, ZNF770, ZNF674, EGR2, EMSY, ETS2, CSDE1, NFKB1, EED, MXI1, E2F7, RBP2, ZBTB6, LRWD1, ZNF573, DNMT1, KLF16, KDM4A, ZNF121, ZNF394, ZNF287, CENPC, ASCL2, TOP1, SUMO1, RPE, RBPJ, ZBTB35, MYCN, FOS, ZNF239, DAXX, ZNF84, ZNF175, ZNF528, MORC2, ELK4, ZNF92, E2F1, JMJD6, ESCO2, PRAME, ZBTB2, FUS, SREBF1, ZNF519, MYBL2, ZNF639, NKX3-1, MBD2, ETS1, GREB1, ASH1L, RELA, HES1, CAMTA2, TCF12, SOX13, ZNF649, ZNF488, PAF1, MED1, E2F3, SOX9, DLX1, ATOH1, PPARD, MCRS1, ZNF320, SETX, STAT1, GRIP1, NR2C2, ZFP69B, PRMT5, SOX4, HNF1B, BATF3, ZNF589, ZNF512, MCM3, YY1, MTA2, PRDM12, MAZ, HNF4A, ZNF425, TRAF7, ZNF483, KLF13, SSU72, ZNF423, PRDM2, ZBTB11, HLF, GTF2B, ZNF18, HMBOX1, TERF1, ARID1A, HOXA4, SSRP1, EOMES, ZNF292, CBX6, ZNF75A, MYNN, ZFP2, KLF9, NCAPG2, CEBPG, U2AF1, HNF1A, RBCK1, JUNB, MEF2D, GLI2, HIF1A, COPS2, XRN2, LDB1, FOXP3, CHD1, TBX5, DIDO1, NCOR1, ZNF304, CREB3L4, ZNF140, ZNF611, HOXA6, SETD1A, KDM5A, TGIF2, ASH2L, TP63, PML, NCAPH2, DUX4, MED12, CUX1, MYB, HES2, POLR2H, ZNF786, RARA, BHLHE40, NELFA, ZMIZ1, KDM3A, VDR, SREBF2, NBN, CENPT, HDAC8, IKZF1, NFAT5, WRNIP1, TFAP4, PBX2, ZNF766, MBOAT4, ZNF584, FANCD2, ZNF324, ETV5, ZNF133, STAT2, FOXA2, DDX21, PLRG1, PAX5, ICE2, L3MBTL2, ZNF479, IRF4, ZNF341, HDAC3, L3MBTL4, SKI, RFX2, TBP, PROX1, SPIN1, SMAD1, FOXH1, ZBTB7A, RUNX3, EZH2, CREBBP, MRE11, BRPF3, BRD7, NR2F6, ARID5B, CREB3, CBX2, PHOX2B, EHMT2, TEAD4, SP7, ZFP57, ZNF610, RXRA, INSM2, ZNF2, DCP1A, ATF3, SNAPC1, PTPN11, CHD2, NFE2L2, ZNF518A, ZSCAN16, BCL3, MYF5, HEY1, TET2, MBD3, TCF7L1, TSC22D4, HIC1, ZNF44, TRIM25, PRDM6, ERCC3, ZNF440, DLX2, FOXP2, WT1, ZNF600, ZBTB8A, ZBTB17, SCML2, BAHD1, ZNF664, KDM4B, CD74, STAT4, CBX8, MYC, ETV1, FOXA1, ZEB1, RUNX2, HEXIM1, REPIN1, ZNF680, TCF21, NFRKB, ZSCAN29, EP400, ZNF486, UBE2I, PATZ1, TSHZ1, KLF8, ZEB2, OVOL3, ELF3, TBX21, ARRB1, ZNF597, MAFK, CREB1, ZNF22, KDM2B, ZBTB33, TCF7, CTBP1, EGLN2, CHAT, ID3, STAT5B, EHF, WWTR1, TERF2, ZNF792, ZNF711, NFE2L1, SMC3, MAFF, GTF2E2, CNOT3, PHIP, PAX3, KAT8, ELF1, TF, ZNF605, BMAL1, RING1, SP2, PSIP1, RAG2, RYBP, ZNF280A, ESRRA, GTF2A2, ZNF701, ZXDB, PARP1, KLF4, KLF6, FOXO3, HDAC4, FXR1, LMTK3, SMAD2, ZMYND8, E2F2, IRF9, KLF12, CBFA2T2, HJURP, ZBTB16, ZFP41, KDM3B, PRKDC, EMX1, OGT, BARX2, HBP1, BRD2, ZNF837, E2F4, IKZF2, PGR, IRF5, TAF1, ZKSCAN8, ZNF623, ZNF793, DPF1, FOSL1, LHX2, ZNF26, PITX3, MAFG, ZNF362, SMARCA5, ING5, TRIM24, ZNF506, CTBP2, POLR2A, VEZF1, CHD8, KDM5B, ZNF430, NFYB, KDM6A, GMEB1, ZNF675, NFIL3, DDX20, ZNF169, ZNF83, RUNX1, ZSCAN22, LARP7, GTF2I, NCAPG, GATAD2B, EPAS1, GPS2, ZNF17, APOBEC3B, ASCL1, ZNF100, KMT2B, SIN3A, ZNF585B, TAF3, AUTS2, PKNOX1, PRMT1, NKX2-1, H2AZ1, LEO1, AHR, GABPA, SRF, MAF, DEK, HDGF, ZNF445, CHD5, SIRT6, SOX11, NEUROG2, ZNF592, NFATC3, PDX1, TARDBP, PRDM11, ELK3, PPARG, GRHL3, PPARGC1A, GLIS1, BRD3, ZNF75D, ADNP, ZNF641, ZNF778, CBX1, PHF8, SMARCB1, ZSCAN2, SOX2, GTF3C2, SUZ12, UBTF, CCNT2, CDCA2, ATF1, HIRA, ZKSCAN1, RUNX1T1, KLF17, MAFB, NR4A1, ZNF654, FOXG1, ZNF138, ERCC6, RBL2, MLLT3, CTCFL, GLIS2, ZNF682, KAT5, ZNF547, E2F8, ELK1, HMGN1, ZNF490, ZNF282, ZNF257, H2AX, RCOR1, PIAS1, MBTD1, HNF4G, GATA1, SMAD5, EGR1, ZXDC, MXD3, PMEL, JARID2, GATA4, ZNF197, ZNF134, ZNF93, ETV6, DNMT3B, TRIM28, CDK12, SP1, BACC1, NFE2, HMG20A, KDM6B, SCRT2, ZNF202, HDAC6, NFYA, NANOG, USF2, FXR2, HDAC1, TASOR, SFPQ, CDC5L, OGA, DPPA2, BRD4, ZNF273, ZNF574, ZNF71, SCRT1, ZBTB42, EBF1, SRC, FGFR1, NR0B1, NSD2, ZNF563, KDM1B, NONO, CDK7, NCOR2, BRCA1, NR2F1, ETV7, TCOF1, ZNF24, CASP8AP2, CSNK2A1, MEF2A, CDK8, TLX1, SAP30, SMN1, KMT2D, NR2F2, POU2F2, ZNF35, PHF2, TP73, TLE3, MIER1, JMJD1C, INTS11, TET3, PYGO2, MTA3, EZH1, ATF7IP, ARID3A, NME2, ZNF182, SND1, MEF2C, SIX1, HOXA9, ZFP37, TTF2, WDHD1, AFF4, YAP1, FOXK1, BCLAF1, THAP1, HOXB13, SIX4, IRF1, GLYR1, HCFC1, SRCAP, ZNF136, NFATC1, POU2F1, RUVBL1, LYL1, RFX1, ZNF16, ZKSCAN5, ZFX, DNMT3A, ZNF534, HAND2, ZNF580, FOXK2, NR1H3, CEBPA, OTX2, ZNF350, HMGN3, ARNT, ETV4, KDM5C, ZNF618, INO80, TEAD1, BPTF, AR, AGO2, PRDM14, SON, NOTCH1, BCL11A, CREM, AGO1, DROSHA, CBFB, FOXP1, SPI1, ZBED1, ZNF441, POLR2M, NIPBL, ZNF438, TP53, CD59, CEBPD, RAD21, STAT5A, REST, CBX3, ZNF765, ZNF644, RFX5, THAP11, SMARCC2, NFIA, HINFP, BARX1, CLOCK, SMAD3, FOXJ2, ZNF331, ZNF687, ZMYM3, MAX, MRTFA, ATF2, ZNF366, TFDP1, PAX6, ZNF8, ZNF429, ORC2, TET1, DMC1, LEF1, BCL6, TFAP2C, USF1, BACH2, TBL1X, NKRF, MEIS1, ZSCAN5A, ZNF354C, CBX4, ZNF146, HCFC1R1, MCM7, KLF15, GATAD1, EGR3, SMARCE1, ARID2, WDR5, RELB, MECP2, GMEB2, TAT, SRSF3, KLF10, NELFE, LMO1, ZNF284, GTF3C5, MAPK1, KDM1A, ESR1, HLTF, KLF7, NCOA1, NFYC, KMT2A, HSF1, TDRD3, ZC3H8, ZNF414, TRIM22, SP3, NEUROD1, YBX1, ZNF485, CEBPB, ZBTB7B, ARNT2, NR3C1, ZIM3, RAC3, ZSCAN23, BTAF1, NR5A2, ZNF48, RB1, ZNF823, ZNF750, ZNF695, ZNF101, BANP, BRD1, ZFP64, BATF, ERCC2, ZBTB10, EPC1, ERG, SIRT1, RBL1, ORC1, RXRG, ATF4, ZNF467, ZNF76, SIX5, GFI1B, CHD4, SPIB, OSR2, POU5F1, SS18, POU3F2, SMARCC1, PGBD3, SUMO2, PRDM10, ZNF28, CDK9, MBD4, DDX5, ZNF692, ZNF740, NOTCH3, IRAK1, SMARCA4, ZNF554, ZSCAN20, GLI4, ZNF335, LMNB1, MCM2, ZNF382, ZNF343, LMNA, AEBP2, SETDB1, PCGF1, SUPT5H, ZNF780A, ZNF274, SMARCA2, MBD1, MEN1, CTNNB1, ING2, NFKB2, ZFP28, FOSL2, GRHL1, MNT, GATA6, ZNF248, PBX3, GTF2F1, TRRAP, MEF2B, ZNF558, RAD51, ZIC2, NFIC, JUND, MLLT1, XBP1, ZNF384, E2F5, ZNF436, KLF11, SF1, HDAC2, XCL1, HOXA2, RARG, BRD9, PCGF2, ERF, HOXC9, CAVIN1, ZNF585A, HOXA1, ZNF280D, INTS12, ZNF346, SP140, MYOG, ZNF217, CHAMP1, SGF29, MYH11, PTTG1, ZNF549, KLF5, IRAK4, MAML3, KDM4C, ZNF189, STAT3, ASXL1, BACH1, AFF1, ZNF264, NR1H2, ZNF768, TBL1XR1, FOXO1, ICE1, FOXM1, TAL1, DEAF1, CBX5, CDK2, PHF6, BCL11B, FEZF1, HHEX, EBF3, SIX2, TTF1, JUN, ZNF586, E2F6, ZNF808, ZNF141, EP300, GRHL2, ZBTB26

Column: 41586_2021_4246_MOESM5_ESM.xlsx-Antibodies-Antigen
Caption: Most cell lines were originally obtained from ATCC, DSMZ, ECACC, or internal stock. C4-**2**  Antibodies, qPCR primers, CRISPR–Cas9 single guide RNA sequences, short hairpin RNA sequences, and compounds used in this study
Genes (11): MED1, ERG, SMARCC1, AR, FOXA1, MYC, YY1, VHL, CTCF, KLK3, PBRM1

Column: 41586_2021_4246_MOESM15_ESM.xlsx-Extended_Figure_6h_i-Unnamed_3
Genes (5): KLK3, GRPR, ARHGDIB, MYC, SLC45A3

Column: 41586_2021_4246_MOESM9_ESM.xlsx-Figure_3b-Nearest_gene
Genes (2279): ZNF34, ANKRD39, PSD4, PHF1, USP20, ZNF547, EIF4EBP3, MED15, CNOT12, TAF1B, SLC25A22, SPOP, DLGAP4, MOB2, HS6ST1, MCM7, UAP1, COG1, MAFF, SNRNP70, PLAAT3, USF1, RNF207, HNRNPH1, BAG6, PHF13, ERVMER34-1, TRIM27, PHRF1, CKS1B, TCTN2, PNKD, RBM8A, KLHL3, PATJ, PIP5K1A, SYAP1, CPA6, GABARAP, TUBGCP6, C2CD2, BAD, MYC, ITGA9, TESK2, PDE3B, SHROOM3, DENND4C, PNPLA2, SETBP1, ZNF304, ATL3, MRPL44, DNAJC28, TLR3, ABITRAM, CDH7, UNKL, IFI35, CDH1, PDE9A, LRR1, SMARCD1, MDH2, CROCC, LRP5, GNS, RAC3, FAM217B, RPS6KA3, RRAS, PKMYT1, INO80B, STIP1, SLC25A39, NXPH3, MLLT10, ABCA7, ADI1, NKTR, IRF3, METAP2, PPOX, TSC2, PPP1CA, MCAM, CCT8, SLC38A2, SCGB3A1, ZSCAN5A, HSPB6, RUFY1, KCNC4, KIAA1671, BCAT2, SIPA1L3, GRIN1, MKLN1, MYBPHL, ANKRD18B, RINL, RNF26, ZNF341, VGF, TATDN1, RHOBTB3, UFC1, FLCN, MRPL9, RPL15, SLC38A1, PTPRJ, MAP3K7CL, EEF1AKMT4, NDUFV1, RPL12, CDKN2C, CASP8AP2, SETD4, MARK2, PDE4D, ATRAID, ATP7B, LRTOMT, SLC60A1, SLC2A13, PRPF19, HSD11B2, USP19, PSMD8, TLN2, FOXK2, RNF157, ELF3, MCRIP1, ATG9A, SLC39A7, RAB13, PCNX3, FOSB, FAM168B, CRTC1, MARCKSL1, CAMTA1, CHSY1, IMMP2L, MCRIP2, VARS1, RALGAPB, MRPS17, SPRY4, EFEMP2, MYSM1, MAF1, PIM1, ACAD8, DVL2, RCAN1, PPIL1, C1orf54, AURKB, WDR83, HGS, GFRA3, CDC42SE1, YIF1B, ZSWIM8, NCOR2, KANSL1, TXN2, TARBP2, ST3GAL1, PDZRN3, FLNB, HID1, FBXW5, UQCC3, PTTG1IP, TLCD1, MOB3A, ABR, MUCL1, NEMF, NDUFC2, GOLGA2, CCDC28B, ENTPD5, POFUT4, TRIM13, USP28, GALNTL6, RFC3, ATP23, STX5, ESRRA, NPDC1, HUNK, FXYD3, VKORC1, CHCHD1, GRK6, MRPL11, LBHD1, ST14, IDH3B, NDUFC1, GBA2, SCAMP5, RNF144A, NAGA, MRPL53, INTS3, SAE1, TULP1, CRIP2, TRAPPC9, MAN1B1, OXLD1, ASB8, LGALS16, CLDN7, RNF214, ZC3H12D, CHKA, HLA-DMB, SF3B2, KCTD14, MRPL24, HNMT, PAF1, UBA2, LNX1, FPGS, UGDH, FRS3, PER1, ACBD3, ZNF3, NRIP1, ZNF772, UBE2V2, NDUFC2-KCTD14, SUPT5H, CYTH2, PNP, APBB3, CAPNS1, NELFB, HDAC5, LTN1, EPN3, SDR39U1, RXRA, GLRX5, EMC3, GSK3A, SEC22C, POLE3, ZFAT, MMRN2, EEF1D, PLXNA4, TRAF1, RPL13A, PYCR3, SNAPIN, PPFIBP2, ABL1, LUC7L3, ZNF552, CLVS1, GGT5, ZSCAN23, SPDEF, GTF3C2, GALNT18, ATP5F1E, KCNRG, IL11RA, GARNL3, GPR137C, STARD3, UBAC2, ACBD4, MAD2L1BP, EIF4H, MRPL49, SORL1, JAM3, RNF31, CTDNEP1, NOP56, MRPL38, PLAA, ZBTB42, CSNK2B, SUSD2, PITRM1, IDH3A, LUC7L2, CCDC88B, E2F3, MTRR, PHB2, RANBP3, ANO8, HOXC9, CCNL2, GET4, EVL, SNX25, LAMB2, ZDHHC5, SACK1H, BAK1, SLC25A11, C1orf174, COA4, ATN1, AP2S1, SFI1, ING1, ZNF680, CAPN5, COASY, ENTR1, INSM1, KLK4, SURF6, LPCAT3, PDHB, AOPEP, TMUB1, RNF5, HAUS8, EHD1, HDHD5, RPS2, TMA7, DDIT4, ARHGEF7, AMOTL1, C1orf159, CXXC5, GRK2, RPS6KA4, VPS13D, PARD6A, LRIG2, CNFN, APEX1, HDDC3, PRRG2, COA8, PERM1, PCYOX1L, MED25, CIC, PSMA1, AFDN, MAGI1, H2AC8, RDM1, TBL1XR1, VPS25, SRRT, PRPF31, CD7, PAFAH1B3, MRPL14, GFUS, PNPO, EXOSC7, NUP43, LAMTOR4, NME1, MEPCE, FURIN, VCF1, IFT54, BAHCC1, H3C6, M6PR, H2AC12, CRELD1, MXRA7, TOMM6, SBNO2, ABHD17A, GLRX, SCAND3, TMPRSS4, PXMP4, C11orf24, FEV, USP16, BICD1, HMGN4, ZNF813, FAXDC2, PRR7, TEX54, RNASEH1, CCDC57, HSPA1B, ASXL1, APBB2, PTK2, POLR2E, JTB, CBLN3, HES1, PPP2R5B, TEX22, CCDC184, PRC1, PPP1R35, ALDH2, EMILIN1, DLAT, CIB2, LGI4, RPS27A, RC3H2, DCP1B, FAU, NCALD, SMAD6, PYM1, CIART, CCDC92, SMARCC1, SLC29A1, ABCC8, TUSC2, ZBTB6, BCL2L1, MYO19, CYB5A, HIVEP2, DENND1A, SPSB1, JUND, NTN3, TLX1, SLC35B2, EIF1AD, SQSTM1, TNFAIP1, TNS2, BCL3, CTNNA1, SSPN, AP1M1, IK, MED29, SWSAP1, ATF5, RBM47, H2AC16, TET3, WTIP, CDKN1C, CSAD, HELZ2, RHBDF2, PTP4A1, TMEM259, NEK8, NDRG1, CCDC117, SLC25A10, SMIM35, APOM, PSMB8, B3GAT1, COPS8, TMEM50B, AP5B1, KLHL8, CLK3, MSMB, POLR1H, OAZ3, PEX12, CLCF1, ZFPL1, RTEL1, CEMIP, CYP27B1, ZNF837, PPP1R9B, NKIRAS1, HDGF, AGAP2, TEDC2, TMEM135, CIMAP3, TMEM109, HK1, C3orf52, CMTM6, FAM174C, NOSIP, AKT1, HECW2, STARD3NL, TMEM192, ATP6V1E1, DNAJC25, PTGES3L-AARSD1, CORO1B, KMT2D, PEX39, GFER, SNRPD1, PCBP1, ATXN7L3, CCT6A, WNK4, LAMTOR1, MGAT4B, GRPEL2, PPIA, MTFR1L, CDC25B, MUS81, AK1, ANKRD17, IMPDH1, UBOX5, BAIAP2L1, TFF2, CCDC159, DPP3, NME1-NME2, KLHL22, WNT5B, CEBPA, ACSS1, SPAG9, GATC, ZDHHC3, CDC42EP3, KIF1A, ZNF761, SLC29A2, CFAP90, ARID3A, AP5S1, RFK, TSSK3, C19orf12, LSR, SLC44A3, ROCK2, SPRED2, PC, MMP24OS, CAPZA1, PRKCH, XRCC1, TMC5, DYNLRB1, GLDC, PGAP3, ZBTB10, DIS3L, PMPCA, CLDN3, PPM1G, MDN1, EFCAB12, ZFHX2, DUSP6, TRIOBP, MOGS, LIN7B, ARHGEF39, RMC1, TBC1D30, NIBAN2, TEX38, NDOR1, FASTK, LYPLA2, RNF103-CHMP3, CCDC40, LRRC45, COL9A3, RFX3, HSP90AB1, UBR5, PRR19, ERRFI1, F12, ZNF524, TLCD5, PARK7, ZNHIT3, UBA3, DCP2, MAP4K2, RELA, MAP3K12, MRFAP1L1, ARPC5L, FAM110C, SKIDA1, LZTS3, OSBPL2, CUEDC1, ELP1, OXR1, RNF181, G6PC3, SORBS2, RPS11, ADAMTSL4, C9orf43, CYSRT1, ABCB6, NAA80, PLEKHN1, IMP4, GRHL2, TBC1D17, EIF2B4, ZFAND2B, HOXC4, WASHC3, G3BP2, KDM2A, PRPF6, SLC22A11, AVPR1B, PEDS1, DCTN3, SURF2, CCDC163, PTGR1, MAP3K11, LAMA3, ANPEP, LAMA5, TRPM2, SYCP2, PIDD1, TMPRSS3, RTN2, COL4A1, ZCWPW1, SERTAD2, ZBTB5, SMIM28, PIH1D2, TEAD3, MESP1, ADISSP, THAP3, DEPDC1B, RFLNA, PIP4P1, FAM110A, RNASEH2C, AAK1, ENC1, MARK4, MED8, PLEKHB2, RASSF3, SH3GLB2, ADAMTS3, IER5L, SWAP70, THYN1, RXRB, CCDC51, STYK1, MYO1G, UMODL1, PPFIA3, LRP2BP, ENOX1, LRSAM1, ZBTB7B, TMEM266, TAPBP, LYPD3, BCL9, FAM3D, UTP23, NBPF1, ZNF513, INTS5, SMDT1, C10orf95, GANAB, ACOX2, CCDC33, ACYP1, SLURP1, CFAP184, TM2D1, LDHA, CCDC137, DHPS, GCN1, GCDH, ROM1, CHIC2, EPHA2, OPA3, GADD45A, PSD3, RAB11FIP4, C11orf98, POLA2, TMEM230, EEF1AKMT3, TMEM250, SLC37A1, NDUFA2, COPG1, SRRM5, NGRN, BNIPL, TBL3, AP4S1, RAB3D, LSM12, SENP1, ARSK, ARMC7, PSPH, CDR2L, ACTN4, YDJC, CRYBA2, LRRC46, PNMT, DYRK1A, DDRGK1, LRIG1, POP7, BTBD2, ZNF606, SNX17, RHBDD3, SCAF1, VAT1, PSRC1, FAF1, FIZ1, ARL6IP4, STIL, SERF2, ZNF512B, RBM14-RBM4, TPTEP2-CSNK1E, BCKDK, KDM6B, EXOSC2, NDRG3, TBCB, URB1, ANKRD18A, TRAPPC4, EPN1, FAM32A, BICRA, MCAT, SUMO3, PIGW, TMEM101, ZNF619, GPR160, DENND1B, TAP2, PTMS, E2F2, FSTL4, TUBB, PER3, UGT8, PGAM5, MDM2, METRNL, BBC3, PGP, SNX15, ANAPC2, TM7SF2, ZNF584, CTDSP1, SNAPC5, HOOK2, PEX2, ENO3, ZNF563, METTL25B, VMP1, TADA2B, FOSL1, PBLD, B3GALNT2, LEMD3, CALCOCO1, VASP, TSC22D4, PROCR, P4HB, PRLR, CDK1, PTPN11, ITPR1, ODAD1, RBCK1, ESCO1, TAF6, PRRT3, MIMS2, GDPD5, TDG, CLDN23, HSPA4, BCL7A, GALNTL5, LLGL2, TM9SF3, BCAS1, EEA1, PAX5, ASIC1, SFXN3, JMJD1C, THAP7, PAG1, SMIM7, NEMP1, DNAH2, FBXO46, PRDM15, RAB20, PYY, U2AF2, CAMK2N2, SPATA20, CATSPERZ, TMEM63B, YIF1A, ZNF775, ACY1, SLC25A13, RPL36AL, FERMT3, MLEC, VGLL4, CISH, H2AX, TTI1, FNBP1L, NDUFS8, SRGAP3, SERPINE1, ELOVL1, TGM2, AIFM3, ANKRD44, SPAG1, CDC42BPG, TRIM26, BMP7, GID8, PIGV, NR2F6, TTC39C, LCN12, NECTIN2, SLC23A2, SLC2A1, ILK, SNED1, IQSEC1, TSTD1, SALL4, CBX6, AGPAT1, DDX56, ZNF865, CRB2, RAB5B, SCN1B, HIC1, CSNK1E, TOMM34, WDR37, NKAPD1, PHTF2, RAD9A, HNRNPL, ABCA2, HPN, PTPMT1, DLX5, ASTN2, PIK3R1, PPP1R11, TRAPPC3, SLC67A1, SDHAF1, ESYT1, MRPS23, SUN1, FBP1, SDHD, ZNF48, RPL7A, ZC2HC1C, CTDSPL, TMEM143, DNAJC25-GNG10, IL5RA, CDC42EP2, TRMT112, THSD8, RAB8A, TRPT1, RIPK2, CAMK2N1, PAAF1, SLC45A1, CCDC107, SAMD10, MAPT, ADRB2, POLR2L, PIPOX, CSRNP1, SUSD6, CRKL, RNF167, PYGO2, N4BP3, NPRL2, IQCC, IDI1, ATAD2, CMPK1, CARS2, MSL1, MIGA2, HOXC5, C2CD2L, MNT, FAM222B, HNRNPH3, SOX1, PCF11, SCARF2, H1-2, FLOT2, ANKRD10, CD93, PAQR4, MEGF8, MIOS, MPZL3, KRT8, CFAP97, ZNF771, DENND4B, CTPS2, SZT2, CHCHD4, RECQL4, TEDC1, RNASEH2A, TP53I13, SLC12A9, ZNF792, SH3RF1, UBE2J2, DNAH12, RGS14, GRM4, SRC, GDF11, TREX1, CLSTN1, ARTN, LSM4, ATP6V1G2, MACROD1, TMED9, TRIAP1, RPL27A, PA2G4, TFPT, ADIRF, CFAP410, FAAP100, NRARP, SLC39A11, PXMP2, MYRIP, PCBP4, ZNF790, TIGD5, SPHK2, TOR1A, POLR1C, SAPCD2, RPRD1B, STOML1, KCNMA1, CALR, RNF213, ALDOA, FAM222A, WDR90, PHPT1, NOXO1, CLDN15, BORCS6, TMCO4, MCM2, CLP1, AKT1S1, ALG3, RAMP2, LIFR, GMEB2, RHPN2, PYCR1, DAG1, MATCAP1, PRKCG, TRNT1, NT5DC1, XPOT, MADD, LIPE, BECN1, NIPAL2, EPB41L4B, FBXL22, CCDC142, SPINDOC, NDUFB9, PRDM12, FOXO3, AGRN, ZNF784, TXNDC16, SGTA, TLNRD1, TTC31, GPI, DNASE1L1, TLL2, IRGQ, IKBKG, SURF4, CTC1, PTGES3L, IGFLR1, ZFYVE21, ZSCAN1, CAMP, EFNA1, H3-3B, SS18L2, NSRP1, PRELID3B, PCDH1, THEM6, PLAAT4, VMA22, GLB1L3, ZC3H12A, ARHGAP10, PAX1, GPR152, RPL6, CAAP1, ARAP1, TTLL13, MAPKAPK3, ACP2, FBH1, DOCK10, MMACHC, CLDN14, ERF, COX6B1, ALKBH6, ATG16L2, ELAPOR1, ARRB1, PBXIP1, DAZAP1, MLH3, OST4, TMC6, ELK4, HYOU1, RAD23A, MMP24, RPL27, VAMP2, COX18, MAPK12, STAC2, ARFIP2, SURF1, ZW10, ATP6V0D1, C1orf56, PLCB3, RIPK4, ANAPC11, DAXX, SCAF4, ACTL10, LTBR, RGS12, PRL, PURA, MRGBP, DAND5, GPR107, SLC2A8, IL17RA, RAB4A, TESC, RPLP2, EIF6, OCEL1, SPEN, BANF1, HDHD3, VWA5B2, FFAR2, TSFM, MTIF2, CD151, CALML5, KLHL21, CYC1, REPIN1, PAWR, SULT2B1, TUNAR, POLG, METTL23, IRS2, POU5F1B, SLCO4A1, SMIM13, CNN2, TRPS1, IL17RC, PROSER3, SEMA4C, MMP28, HDAC7, GAMT, ZNF620, RPS29, FUT8, MLF2, ALDH1B1, G6PD, BCL2L12, COL26A1, CORO6, KAT8, TMEM123, CLDN25, B4GALT3, ITPK1, SIL1, SP2, MCTP2, ZNF827, LIAS, GARRE1, CENPA, INF2, SLC33A2, IRF1, CPLX1, TMEM178B, SRA1, HRC, CPEB4, CUTA, NKX2-2, COQ7, KSR2, ASCC1, TRAPPC14, STEAP2, TNFSF10, SLC35F6, SPTBN2, LANCL2, DEPTOR, SIK1, GALNT3, CLHC1, FIBP, CYB561D2, PALM2AKAP2, NSMCE2, NHERF2, ATP5ME, LRRC14, TMEM141, PROCA1, SWI5, GADD45GIP1, VILL, NR2C2, LEF1, RPL14, PPP2R1A, TMEM115, DIXDC1, TMEM234, SSNA1, TBC1D24, CLDND2, MATN1, CDON, IPO13, TFF1, EGR1, REEP3, RNF19A, ZSCAN9, HDAC11, NTM, SEPHS2, STK40, C20orf96, TMIGD1, USP39, LOXL1, POFUT2, GADD45B, RPLP1, HLCS, BCL2L13, PEBP1, FANCG, MB, POU5F1, MTA2, NTMT1, TSR1, FAM174B, SRSF2, ATRIP, METTL1, C2orf72, TRIO, KCNK4, CCDC9, PDE7A, MESD, KLF7, NAGS, COX5A, PPP1R37, PHF12, CLMN, MYL5, SERP1, PRR15L, MYO9B, FBL, BLVRB, MEF2A, HAGHL, UBE2V1, EFNA4, MBLAC1, TMEM203, ATP2C1, ZNF24, GCNT1, MAFG, LENG1, AFTPH, VCP, ZNF419, NBL1, LATS2, VMA12, AGAP3, ARHGAP35, CIRBP, SARM1, CLIP3, RWDD2B, SMIM12, ECPAS, RPS16, DYRK1B, IQANK1, TBC1D16, TMEM45B, RCE1, PSMB9, ANKZF1, SSRP1, AAMP, SETMAR, RPL10, FLOT1, LGALS8, NDUFA3, FBF1, INO80, SHC4, RARA, LRRC24, C9orf152, PLA2G4E, TSPAN14, NFYA, IRF2, DHRS11, RPL29, RPS5, CFAP65, NAA40, TPST1, ERVK3-1, ETV2, CARMIL2, CFL1, SHROOM1, CHN2, OTUB1, BAG5, MGAT2, LRRK1, PLEKHA7, VPS51, ZBTB1, RUNDC3A, H2BC13, CDHR3, EIF3I, PRDX5, PPIB, KCNH2, VPS26C, RHOU, ATP6V0E2, DSCC1, SLC66A2, DCST2, SUSD1, HSPA8, TMEM43, TMC4, ARL6IP5, ARRDC1, HSPG2, ILRUN, SLC12A7, ILF2, HNRNPF, CDC42, PEX11G, METTL26, RPL4, MTA1, FARSA, RASSF8, HDAC10, ATXN2, THOP1, MTOR, ATP2C2, SERTAD3, ZNRD2, STKLD1, SCAMP4, MSI2, SIRT7, UBE2Q1, SOBP, SDAD1, B3GAT3, SUPT6H, CSNK1D, WDR82, GGN, SELENOH, ADAMTS9, TM2D3, BHLHE40, AP4M1, CRTC2, ERP27, TSEN34, MED11, CENPX, C1S, HMBS, GREM1, DHRS12, MPV17L2, ZNF77, R3HDM4, TRAPPC2B, CMTM7, ERBIN, ZNF148, SYNGAP1, ATP5MJ, ST7L, SLC25A25, DEFB132, PEX26, RING1, MAPKAPK5, TAF15, PRCC, ERCC1, NDUFA6, STRN3, TBC1D14, ACTN3, ITPKB, KBTBD4, APH1A, MLST8, P2RX6, NAA15, ZCCHC3, GPR137, PHETA2, PIP5KL1, RAB26, GGNBP2, WDR74, ELP5, PHF19, AUNIP, ANTKMT, MBD4, BCKDHA, PHF20, GIGYF1, DPM2, IRS1, H4C13, RAB40B, SF1, SCAMP3, MYO6, SDF2L1, PGBDF, CTIF, RABEPK, THAP9, DCAF6, MYL6B, BTN1A1, ENTREP3, RASEF, NAA20, ACD, CCNG2, AR, LMNTD2, CFAP61, TMEM60, RPP25L, MRPS28, CBX4, GLTP, ANAPC15, PRMT1, NUDT4, MRPS33, GGA1, CCDC74A, SLX9, TSEN54, TPM4, MPZL2, PTPN18, TMX2, KLF16, OGFOD2, TOP1MT, OSGEP, ZFP36L2, GSS, SEMA4B, DIDO1, MESP2, GNG7, CASZ1, NFKBIL1, RPL22, ZNF587B, RUNX1, PCSK7, DOP1B, VPS26B, EMG1, EPHB2, GRB2, SHISA5, PEX11A, GJA3, TMEM38A, ZNF611, VTN, SEC14L1, MRPL12, C1QTNF6, HOXC6, NMT1, GPS1, CD72, TPM1, GTPBP3, CCDC192, NEDD9, PLA2G6, MICOS10-NBL1, PBX2, ZFAND1, GOLM1, TG, NAXD, EDF1, FOXP4, RHOB, HYAL3, MIF4GD, HOMER2, ZBTB26, ATP9A, USP21, WDFY1, ITPA, ZNF586, SLC43A2, FOXJ2, ABCB9, CCDC106, COG8, CXCL9, GEMIN4, GPX4, TPRA1, PSENEN, COX6A1, ANKRD65, CRLF3, SREBF2, LTC4S, SCRN2, CHRNB2, RPL35, DNAJC14, RAB3A, TMEM205, H2AC17, PNKP, CELF1, PDP1, RFNG, RPS25, NUDT9, GGA3, N4BP2L1, H3C3, JUNB, ENG, PUF60, IFT122, SPTBN4, EWSR1, PANO1, NADK, LARP4, GPR137B, EFCAB11, NAGLU, ZNF704, TUT1, GPATCH3, HYAL2, NECAB3, PRELID1, CIAO3, SLC6A17, GLMP, PFKM, SHARPIN, EMC9, SMIM29, TEF, EPB41, U2AF1L4, ERO1A, DNTT, CDK9, ZSCAN2, CNBP, FBXL14, STMN3, RAB1B, C6orf89, GLYCTK, ATP5MC2, AGPAT2, ATP2A2, PPP1R1B, CASTOR1, IL4I1, PPP1R3D, ARHGEF12, ABHD14B, PPP1R3C, UNC119B, TMEM134, P2RX3, ZNF740, TCIRG1, NXT1, ERCC6L2, YRDC, MTCL2, IFRD2, PSMA6, UNC5A, SET, KAT5, PDE12, ERBB2, PRDM10, VAMP3, PMEL, CPAMD8, UNK, VPS37B, MYL6, GABPB2, TRPM4, DDX39B, EIF2A, AJM1, C5orf47, MGAT1, FIS1, RCC2, RPL41, WDR93, FASTKD5, NUP62, PPP1R14B, HES4, IFT74, DPRX, SLC35E1, SCGN, DRAP1, DNAAF2, CDS2, ZNF79, CBFA2T2, GRAMD1A, PBX3, NT5C3A, PACSIN1, SIX1, PELP1, FUZ, ZNF581, PARP16, POLE2, NFE2L3, C19orf73, SLC5A3, SCYL1, PLEC, FNBP1, APMAP, NISCH, MAPK13, VAV2, GRK3, ZNF696, GPR179, FLAD1, SYPL1, EMP3, FARP1, LMAN2, BORCS5, SPINT2, RPL18, SUMF2, CSTB, RABGAP1, S100A11, MLPH, TTC7B, DEDD2, IGFBPL1, SERTAD1, ABHD11, NR1H3, CPLANE1, NR3C1, SLC5A6, UQCC6, ARMC6, JUN, PSME2, BLOC1S4, COPS6, TMEM79, ERLIN2, PIK3R2, TMPO, NCOA3, RAB17, PARP11, ZNF589, PRR5, ISG20L2, ITGA7, MEN1, SEC31A, MANSC1, IFT56, GUCD1, SYF2, CSKMT, ANXA4, MAML3, SLC27A3, EIF3H, TRIM3, SLC35B1, PARD3B, MANBAL, SNX33, RBM14, E4F1, RAB27B, KLF3, RIMBP2, ETFB, YIPF3, GPR68, DLX6, DPAGT1, COQ5, EMSY, MRPL1, AGGF1, PAK4, DLGAP3, DGUOK, FAM229A, ZWILCH, MRPL20, RPS21, RARRES1, SLCO5A1, IREB2, RASSF1, SUMF1, SPRY1, CDK4, IMP3, CLDN5, ATPAF1, SUOX, TPCN2, KMT5B, SCARB1, SNX32, NDUFS7, DUS1L, C11orf68, H3C12, DLEU7, CLMP, WDR45B, C17orf75, TACC1, C1orf232, ZNF345, TMEM145, CLK2, MPC2, CD276, SPACA6, FHDC1, NDUFS3, ZKSCAN1, SP6, TPRG1, PSMC3IP, PSME3, SNAPC4, FMC1-LUC7L2, CDCA5, EPOR, GPRC5C, RPS19BP1, CPD, EZH1, PCYT2, TPD52L2, PLXNB1, BLNK, PDCD6IP, ZFAND6, AP1S1, ZMYND19, OARD1, CD63, SYNE4, PIGS, PRICKLE4, PITHD1, UNC119, FMNL1, TMEM107, BLCAP, MANEAL, DCAKD, PTP4A3, AP2B1, MLXIP, PAQR7, STARD10, HRH3, UAP1L1, ADCY6, MRPS7, NUDT22, ZNHIT2, RPLP0, ZNF664, TMEM268, CDK2, IL6R, PRRC2B, BOC, ERAP2, ZBTB38, RPS6KB2, SLC36A1, IAH1, ASCL2, HTR3B, NFKBIZ, MRPL10, SIPA1, IQGAP1, OSBPL7, RUNDC1, PLA2G1B, POLE, UQCC4, PPP1R27, FES, ITSN1, PRDX2, PLB1, NCEH1, DDX6, PLCD3, TAP1, ZBTB21, HMGA1, RSRP1, SLC35A4, WBP1, COMT, CREBL2, GNB1, PKD2L2, GTPBP2, ZNF710, VIPR1, ING2, CEBPB, DGKH, PEDS1-UBE2V1, SUGP2, UTRN, EEF1AKMT4-ECE2, TMUB2, PFN1, CIPC, TRIM65, RYBP, KAT6B, DBP, ALYREF, EML3, ZBTB35, NAP1L1, RIMS2, ARHGDIA, MNX1, MLLT11, EYA2, SKIC3, SLBP, ALDH3B2, ZC3HAV1, C20orf144, LRFN4, CFAP298, RAB24, PDF, TNRC6C, ADAT3, SMG6, CARNS1, TAOK1, THTPA, RRP8, CDC20, POLM, MDC1, SYCE2, GALT, NIPSNAP2, GPR156, GNB1L, PKDCC, CDC25C, MBD3, ZKSCAN8, BCOR, FANCD2, C9orf78, SYVN1, USP36, BTG2, RPS27, ACACA, NFKBIE, MAPK11, FKBP2, HECTD4, OVOL1, TMED4, RHPN1, TM4SF1, PMVK, PPM1N, DLD, MAP7D1, UQCR11, LFNG, PKN3, ANGPT1, SCAPER, COL4A2, H2BC15, RAB11FIP1, CEMIP2, UNC45A, AGTRAP, ANKRD23, RPL23A, ALG8, TPP1, BEST3, RASSF7, PSMC6, ZBTB25, UBE2G2, UBIAD1, TSPO, SP1, ZDHHC24, OSCAR, MRPS6, TSPAN4, CCDC88C, CBR3, RPL19, CASP9, PEX6, DAAM1, PPP1R13B, SH3RF3, ATP6V0B, PCMT1, RIN2, ZSCAN22, UBR4, CCM2, B4GALT7, N4BP2, WDR83OS, PPP1R16A, ANKHD1-EIF4EBP3, CDHR2, ZNF517, LRATD2, H1-3, VSIG10, ADAM15, SAC3D1, SLC37A4, KMT5A, PPIL2, IFT20, SNRPD3, IGSF5, RTN3, ID4, KIFC1, OGDH, ZNF580, YWHAZ, ACSL1, TPD52, SGSM2, DRG1, IGSF9B, MKNK2, UBQLN4, CWH43, DGKA, ELOVL2, DPH1, OGFR, KCP, ZNF773, CHST12, CGNL1, RGP1, ZNF576, TIMM8B, RPL7L1, XXYLT1, LMTK3, EDC3, OVCA2, CCDC183, MMD, VPS11, SART1, ISG15, UBE2Q2, CTNND1, MAN2A2, SHANK2, CACNA1C, SNX22, CNKSR1, TMCO6, H4C8, RNF223, LNPEP, PELI3, HYPK, RAP1GAP2, CLU, MRPS21, PSMD1, INPP5K, DHRS13, TOMM20, CNOT8, NOC2L, GLI4, GPANK1, SAMD11, COX8A, KAZALD1, P4HA1, CHRM1, SOX4, IKZF4, SLC19A1, KLC2, ANAPC16, POLR2K, PEX11B, ZNF593, CIB1, ATG2A, VSTM2L, NRBP2, CPT1A, EIF4ENIF1, ZNF302, ARL2, BCAR3, KLRG1, NME2, ATF4, GEMIN7, LSM2, NAIF1, LGALS14, AP1G2, RPP25, ANKRD40, SPRED3, ARF4, RTP5, SLC11A1, RASSF5, KLC1, MRPL48, DPH7, ETF1, TIMM10B, TMTC1, GZF1, NFIB, DPM3, C10orf90, H2BC17, QTGAL, ATAD5, MEF2D, USE1, ZNF579, CRACR2B, ZC3H4, H2BC12, GNA13, HSBP1L1, EXD2, ELOVL7, C2orf68, ZSCAN16, RRP1, HEXIM1, C11orf52, ANKRD13D, KHNYN, ITPRIP, RAB19, CNIH2, NUFIP2, ZNF207, DNAJC16, RPL8, FAM3A, RETREG1, BLOC1S1, RPS9, RILPL2, NOTCH4, CTNNBIP1, RNF103, HSPA9, NIP7, CRYAB, MRM1, CDKAL1, RPL9, ATP5F1D, CATSPERG, CHMP4C, SINHCAF, PDCL, MIDN, CCDC12, SIGMAR1, CABP4, NSMAF, QRICH1, KRABD3, TRIM66, SNRNP35, EHMT1, POLDIP2, GALE, SLC25A1, SLC37A3, SHC1, MYADM, PSMA4, MYO1C, GDPGP1, ATP6V1F, RNF10, TSPAN5, ANKRD37, TMPRSS2, TBC1D9B, LRRC23, LTBP3, NUDC, GPN2, STK4, URM1, MPL, SELENON, C1orf122, SARNP, HIPK2, C2orf42, RMND5B, BHLHE41, TOP6BL, FAM53C, HNRNPA0, TMEM150A, ZBTB18, MXD3, SSU72, SLC50A1, MACIR, HSD17B1, ALDH4A1, ABHD14A-ACY1, MTNAP1, DCST1, IFNGR2, ARHGAP45, KLF9, NHLH2, STXBP5, TRPV6, CTSF, DCXR, MTF1, C6orf47, UBE2L5, TIGD3, APLN, TBC1D2B, JPH4, KLHL17, H3C7, SOCS7, PPP4C, H3C11, RNF44, ID3, JMJD6, ERAL1, MAGOHB, TAF10, TEX29, KLHL2, VPS72, PPP6C, MFSD11, ABHD14A, PYURF, MED22, CCDC85B, TTC39A, CDK14, PCNA, HYAL1, CELA3B, HEXIM2

Column: 41586_2021_4246_MOESM16_ESM.xlsx-Extended_Figure_7b-VCaP
Genes (8): MYC, SPDEF, FOXA1, AR, GATA2, EZH2, CCND1, ERG

Column: 41586_2021_4246_MOESM16_ESM.xlsx-Extended_Figure_7b-LNCaP
Genes (8): EZH2, FOXA1, GATA2, AR, MYC, CCND1, SPDEF, ETV1

Column: 41586_2021_4246_MOESM16_ESM.xlsx-Extended_Figure_7c-Unnamed_2
Genes (5): KLK2, AR, MYC, SMARCA4, EZH2

Column: 41586_2021_4246_MOESM8_ESM.xlsx-Figure_2e-VCaP; 41586_2021_4246_MOESM8_ESM.xlsx-Figure_2e-LNCaP; 41586_2021_4246_MOESM8_ESM.xlsx-Figure_2e-LAPC4
Genes (97): STEAP4, TMPRSS2, APPBP2, KRT8, LMAN1, H1-0, UBE2J1, NGLY1, XRCC5, PMEPA1, ALDH1A3, DBI, SLC38A2, XRCC6, LIFR, ADRM1, TNFAIP8, MERTK, SRP19, PGM3, ARID5B, TPD52, PDLIM5, ABHD2, CAMKK2, ACTN1, IDI1, NKX3-1, AKT1, STK39, HOMER2, SEC24D, MAF, INSIG1, PIAS1, TSC22D1, MYL12A, AZGP1, CENPN, RRP12, DHCR24, SAT1, B4GALT1, SMS, B2M, RAB4A, GSR, ANKH, GNAI3, CCND3, AKAP12, MAK, KLK2, TMEM50A, ZBTB10, ACSL3, ELOVL5, NCOA4, PTK2B, FADS1, PTPN21, HPGD, IQGAP2, SCD, FKBP5, ZMIZ1, CDC14B, ITGAV, NDRG1, SLC26A2, SRF, VAPA, KLK3, DNAJB9, HSD17B14, GPD1L, SORD, KRT19, RPS6KA3, SPDEF, SGK1, HMGCR, ABCC4, UBE2I, MAP7, ELL2, CDK6, PA2G4, UAP1, SPCS3, CCND1, BMPR1B, HMGCS1, ELK4, HERC3, ADAMTS1, INPP4B

Column: 41586_2021_4246_MOESM11_ESM.xlsx-Extended_Figure_1c-Unnamed_0
Genes (21): ARID2, ARID1B, BCL7B, SS18L1, SS18, SMARCC1, DPF2, SMARCD2, SMARCE1, SMARCA2, BRD7, PBRM1, ACTL6A, SMARCB1, BCL7A, BRD9, SMARCD1, SMARCC2, ARID1A, SMARCA4, PHF10

Column: 41586_2021_4246_MOESM11_ESM.xlsx-Extended_Figure_1d-Protein
Genes (26): BRD2, CREBBP, BRD7, TRIM28, SMARCA2, ZMYND11, BRD4, BAZ1A, BPTF, BAZ2A, BRD3, BRDT, KMT2A, ATAD2, KAT2A, TRIM24, ATAD2B, PHIP, TRIM33, BAZ1B, PBRM1, EP300, BRD8, BRD1, SMARCA4, BRD9

Column: 41586_2021_4246_MOESM11_ESM.xlsx-Extended_Figure_1e-Unnamed_0
Genes (26): BRD7, SS18L1, SMARCA4, SMARCE1, BCL7B, SMARCA2, BCL7A, SS18, BCL7C, ARID1B, BICRAL, BRD9, DPF2, SMARCC2, DPF1, SMARCD3, SMARCB1, SMARCD1, PBRM1, SMARCC1, ARID2, PHF10, BICRA, ARID1A, SMARCD2, ACTL6A
